Source: Rummagene, which extracts columns of genes from supplementary tables. Genes are given as human symbols even where the study used another organism, and not in the table's order.

Genes (6): SACK1B, SACK1H, SACK1A, SACK1F, SACK1D, SACK1E
Column: Table_3.DOCX-0-Unnamed_0
Caption: FP group is 66, and FAM83H (in OS group) is 804. As shown in **Supplementary Table 3**  Click here for additional data file

Genes (6): SACK1E, SACK1F, SACK1C, SACK1A, SACK1D, SACK1H
Column: fmolb-07-572406.nxml--Unnamed_0
Caption: (N = 40) was increased (by a fold change of 2.238, p = 1.00E-03) (**Table 2**)  Remarkable changes of FAM83 family expression in transcription level between lung cancer and normal lung tissues (ONCOMINE)FAM83AFAM83CFAM83DFAM83EFAM83FFAM83H

Paper: PMC7758490
